Paper: PMC7140722
Gene lists read by software from the paper's tables and supplementary files (Rummagene). Names were converted to human gene symbols, whatever the organism studied; row order is not kept.

Column: cells-09-00745.nxml--Markers
Caption: that they share certain germ cell and SSC markers with rodent spermatogonia (Figure 1B, **Table 1**)  Molecular markers of undifferentiated spermatogonia in primates and miceCell Surface MarkersTHY1 (CD90)β1-integrin (ITGB1, CD29)α6-Integrin (ITGA6, CD49f)PROM1 (CD133)GFRα1CDH1SSEA4FGFR3DSG2LPPR3TSPAN33CD9GPR125Intracellular MarkersPAX7DDX4 (VASA)DAZLCHK2LIN28MAGEA4NANOS2NANOS3SALL4UCHL1 (PGP9.5)PLZFPOU5F1 (OCT4)ID4NEUROG3 (NGN3)DMRT1UTF1TCF3SPOCD1ENO2SNAP91CBLPIWIL4ZKSCAN2RETSTRA8RBMTSPY
Genes (29): TCF3 TSPAN33 CHEK2 PAX7 SNAP91 FGFR3 ADGRA3 PIWIL4 SALL4 UTF1 LIN28A RET ZKSCAN2 ZBTB16 DAZL ID4 SPOCD1 RBMY1A1 DMRT1 DSG2 ENO2 STRA8 CD9 PLPPR3 CDH1 NANOS3 NANOS2 MAGEA4 CBL
